Paper: PMC10800976
Source: Rummagene, which extracts columns of genes from supplementary tables. Genes are given as human symbols even where the study used another organism, and not in the table's order.

Column: DataSheet_1.xlsx-ERB_Blood_Response_DEGs_-_BY-Unnamed_0
Genes (54): PML, IFITM3, UBB, MX1, C3, FOS, ZBP1, OAS3, IFIT2, IFIT5, TAP1, IRF7, HERC6, UBE2L6, STAT1, CCL5, IFIT3, XAF1, USP18, IL15, CMPK2, RNF213, TRIM34, BID, ISG20, PARP12, STAT2, KLRK1, OAS1, TRAF2, TRIM25, OASL, TNFSF13B, IFI6, BIRC2, ADA, CD274, SAMD9L, CD7, IRF9, GRB2, TNFSF10, ISG15, HERC5, IFIT1, DTX3L, LGALS9, ZC3HAV1, PARP9, MYC, CCR5, RTP4, SAMD9, PARP10

Column: DataSheet_1.xlsx-ERB_Blood_Response_DEGs_-_FDR-Unnamed_0
Genes (50): OASL, HERC5, IRF9, BID, FOS, MYC, ISG20, SAMD9L, TRIM25, HERC6, IFIT5, S100A12, PML, RNF213, LGALS9, TNFSF10, PARP10, IFITM3, CMPK2, IRF7, TAP1, MX1, TNFSF13B, OAS3, USP18, CCL5, CCR5, DTX3L, ISG15, C3, PARP12, KLRK1, SAMD9, CD274, TRAF2, IFI6, UBE2L6, TRIM34, IFIT1, CXCL10, RTP4, ZBP1, STAT2, STAT1, OAS1, IL15, IFIT2, IFIT3, PARP9, XAF1

Column: DataSheet_1.xlsx-Shared_DEGs-Unnamed_0
Genes (47): IFIT1, OASL, RNF213, TNFSF13B, ISG20, RTP4, IFITM3, IRF9, CCR5, CMPK2, IL15, TRAF2, PML, FOS, CD274, IFI6, TAP1, STAT1, XAF1, PARP10, HERC5, OAS1, IFIT5, OAS3, TRIM25, PARP12, SAMD9L, TNFSF10, SAMD9, DTX3L, HERC6, IRF7, ZBP1, KLRK1, TRIM34, IFIT2, IFIT3, LGALS9, MX1, STAT2, MYC, USP18, BID, ISG15, C3, PARP9, UBE2L6

Column: DataSheet_1.xlsx-Divergent_DEGs-Unnamed_0
Genes (118): CASP2, STING1, IFNAR2, RELA, HIF1A, MAPK14, PRKCD, IL4R, IL1B, IL18RAP, PLAUR, TLR4, BCL2, BATF, CD19, MYD88, CCL20, TNFRSF1B, FAS, C2, TNFAIP3, TLR8, RIPK2, ENTPD1, STAT3, VCAM1, DPP4, KLRD1, CEBPB, XBP1, DHX58, CSF1R, IL10RB, CXCL2, RNASEL, TNFSF4, CASP1, IFITM1, HLA-DOB, IRF1, CASP10, CEACAM1, NFKB2, SYK, CXCL11, TNFRSF17, FYN, CXCL10, ATM, TNF, NOTCH1, AKT3, CD28, CCL3, HLA-DMA, CCL2, IL2RA, IRAK2, SOCS3, ROCK2, PYCARD, CD3D, PTPN2, CD163, ITGAM, ZAP70, PTK2, IFNGR1, IFI35, CD247, NFKBIA, HSH2D, CCR3, IRAK3, TLR3, PRKCB, TRANK1, KLRG1, MAP2K4, CCL8, SOCS1, TRAF3, LCK, ICAM1, IFNGR2, IL18, KLRB1, HAVCR2, CCL5, BST2, TRAF5, TRIM14, IL18R1, MAP4K1, FCGR2A, UBB, MX2, MKNK1, RPS6KA5, FCGR1A, MAFF, CSF1, PLAU, TAP2, RELB, CSF2RB, OAS2, IL6, IRF5, CD3E, CD8B, CD14, PSMB9, JAK2, CD40LG, TBK1, ALOX15, BTK

Column: DataSheet_1.xlsx-Full_ERB_Primate_DEG_Analysis-Unnamed_0
Genes (336): NCR1, MAPKAPK2, RPS6KA5, STAT5A, MAP3K14, STING1, XBP1, PARP9, COMP, PRDM1, IL1A, TLR7, IL6, ITGAX, TRIM34, IL21R, C2, KEAP1, TRAF5, IFNA2, ALOX15, FOXP3, DHX58, KLRB1, IFNB1, TNFRSF11A, SAMD9, BST2, ROCK2, S100A12, SOCS3, IL10RB, IL33, IRF7, POLR1G, NEURL3, MAPKAPK5, CASP1, JUN, KLRD1, IRF1, TAP1, TRAF3, CX3CL1, IKBKE, MKNK1, CCR3, CASP2, CD209, C3, TRIM14, TRADD, NR4A1, ATF2, TRIM56, ZBP1, UBA7, MAP2K4, TNFSF13, IL23A, GRB2, CD8A, LCK, IRAK3, LTA, TRAF4, MAP4K2, ENTPD1, IL4, CD14, NOS3, PTPN2, CEBPB, SRC, DDX50, CD3D, MAPK11, ABL1, RNF213, LTK, IL18, MAP4K1, STAT6, B2M, VEGFA, IL18R1, CD8B, TNFRSF1B, MX2, IFNL3, MAP3K9, HLA-DMA, IFI35, BCL2, IFITM3, BTK, PDGFRB, CD70, IRAK4, PRKCA, TBK1, IL18RAP, TGFB1, TP53, BCL10, PTEN, IL2RA, NOTCH2, TNFSF13B, PML, PTPRC, CCR6, ADA, NFKB1, CXCL11, CD40, SYK, CD244, IRAK2, TRANK1, CD4, CD19, CD247, APOBEC3G, STAT3, C1QBP, FN1, IFIT5, IFIT1, OAS2, G6PD, FOXJ1, NOS2, RAF1, TNFSF4, CCL5, CXCL2, STAT4, LCP2, CCL22, FCGR1A, IFNA4, CCL8, PRKCD, IL17A, FAS, ICAM5, HAVCR1, KLRK1, CXCR3, IL10, RTP4, F3, CD1A, ELP1, FCGR2A, OAS1, STAT2, IFNAR1, IL13, ERCC3, KIT, CASP10, ZC3HAV1, MIF, CASP8, IFNAR2, TUBB, STAT1, IFNG, OASL, IL15, IL5, TNF, CFL1, SELE, DAXX, MAPK14, TGFBR2, MYC, IFNGR2, UBE2L6, TAP2, NFATC1, TRIM26, IFNGR1, DDX3X, CXCL10, IRF8, GZMA, PECAM1, OSBP2, NFKBIA, AKT3, TLR4, PARP10, HLA-A, ISG15, NOTCH1, TLR3, RAB5A, TGFBR1, LIMK1, PTK2, CCL20, TIGIT, ZAP70, MAPK1, HMGB1, UBB, SAMD9L, NRG2, MAP2K1, FYN, CMPK2, ICOS, CD83, IFI6, TNFAIP3, IFITM1, IRF5, IRF9, OAS3, MAFF, GUSB, CXCR2, ICAM1, IRF4, TNFRSF17, USP18, IRF3, RIPK2, HAVCR2, LGALS9, ISG20, IKBKB, CSF2RB, TLR8, SOCS1, FOS, CXCR6, BATF, ITGAM, SP100, BIRC2, JAK1, NFKBIZ, HRAS, CCL4, RELA, HPRT1, MAP4K4, STAT5B, BID, HERC5, NFKB2, TRAF2, CDA, MYD88, PSMB9, PIN1, DTX3L, CD3E, XAF1, AGER, MX1, IL12B, VCAM1, CIITA, CXCR5, CSF1, TYK2, ANXA1, IFNL2, PYCARD, HIF1A, TRIM25, PLAU, KLRC1, IL6R, IFIT2, HERC6, IFNL1, IKBKG, CCL2, LIF, HSH2D, IL10RA, CCL3, CD163, CD28, WNT2, CD274, CCR5, KLRG1, JAK2, IL9, MAPK8, FADD, JAK3, CSF2, CSF1R, FASLG, ATM, MAPK3, IL4R, IFIT3, BLK, CD40LG, CXCL8, CD80, OAZ1, IL2, MAP3K1, KLRF1, TRAF1, CEACAM1, RELB, DPP4, TRIB3, CD99, SMAD2, NCAM1, CD86, PRKCB, AICDA, CD7, TBP, IL1B, HLA-DOB, RIPK1, TNFSF10, RNASEL, PARP12, PLAUR, ADAR

Column: DataSheet_1.xlsx-Woolsey_2022_MARV-Ang-Unnamed_0
Genes (92): ICAM1, CXCL11, PLAUR, ATM, C1QBP, IFIT2, IL18RAP, IFIT3, PYCARD, TAP1, TRAF5, KLRK1, HLA-DOB, CCL5, CFL1, MAP2K4, MKNK1, PSMB9, JAK2, IFI44, TLR3, NFKBIA, STING1, PTPN2, ALOX15, HPRT1, OAS3, STAT2, TNFSF13B, IFIT1, IRF1, UBB, BATF, KLRG1, CD163, PRKCA, STAT1, IL4R, BST2, MYD88, IFI35, CD4, PML, CSF1, MAP3K1, BCL2, AKT3, ISG20, TRAF3, C3, PLAU, OAS2, CXCL8, MAP4K1, FAS, CXCL10, ELP1, RIPK2, MX1, HIF1A, ITGAM, IFITM1, FOS, CD274, CEBPB, OAZ1, CCR3, DPP4, IRF7, CASP1, RELB, C2, SOCS3, MAP4K4, IL21R, MAP4K2, SOCS1, IL2RA, MX2, CXCR3, CSF1R, DAXX, OAS1, PTK2, OASL, TNFAIP3, TNFSF10, HLA-DMA, JUN, HSH2D, MAPKAPK5, NFKB2

Column: DataSheet_1.xlsx-Marzi_2019_MARV-Ang-Gene
Genes (143): PTEN, ATM, STAT5A, AKT3, IRAK2, PRKCD, CD14, TGFBR2, DDX3X, TAP1, TRANK1, IFNGR1, PRKCB, TRIM26, IRF7, TLR8, TBK1, GRB2, FAS, HAVCR2, IFITM1, MYD88, KLRK1, EIF2AK2, IFNGR2, CXCL10, STAT3, CCL8, ITGAM, STAT1, IL6R, VCAM1, ZBP1, NFKBIA, IL4R, HLA-DOB, IFIT3, PARP12, IL1B, MX2, TNFSF10, TRIM25, NRG2, RTP4, S100A12, CSF2RB, NOS3, CEBPB, ICAM1, TNFAIP3, HIF1A, RELA, TNFSF13B, OAS1, CCL22, DHX58, IFI44, STING1, IL10RB, IFIT2, FCGR1A, MAPK14, MKNK1, NOTCH1, STAT2, PARP10, TLR3, ROCK2, DTX3L, PSMB9, IRF9, PRDM1, RIPK1, KLRD1, SP100, APOBEC3G, PML, MX1, HERC6, IFNAR1, HERC5, CSF1, SOCS1, IL2RA, JAK2, ZC3HAV1, IFI6, VEGFA, SYK, ADAR, TNFRSF1B, RNASEL, CASP10, OASL, TRIM56, TRIM14, RIPK2, BATF, CD274, PYCARD, OAS2, SOCS3, BTK, PARP9, ENTPD1, LCP2, ALOX15, KLRB1, RAB5A, IL6, IL18RAP, ISG20, RNF213, IFIH1, FCGR2A, RSAD2, CMPK2, STAT5B, PLAU, MAP2K4, OAS3, NOTCH2, IL18R1, CXCL11, ISG15, B2M, CD163, UBE2L6, ITGAX, XAF1, C3, SAMD9, BST2, PLAUR, IFI35, RIGI, TNF, IRF1, HSH2D, PTPN2, IRF5, TLR4, CCL2

Column: DataSheet_1.xlsx-Conner_2015_MARV-Ang-GENE_SYMBOL
Genes (18): TRIM34, STAT4, NEURL3, IL10, IL18RAP, SOCS1, OAS2, TLR7, MAP2K4, NFKBIA, CASP10, JUN, CCL2, MYC, CXCR6, IL6, TNFAIP3, CCR6

Column: DataSheet_1.xlsx-Conner_2015_MARV-Ang-GENE_SYMBOL_1
Genes (57): IL18RAP, IFIT1, RPS6KA5, IFIT3, IL5, XAF1, IFI44, IKBKG, PARP9, TRAF2, OASL, RSAD2, DTX3L, ISG15, MX1, PML, TAP1, IFITM3, STAT1, CCR6, TRAF5, IRAK1, DHX58, HERC6, TNFAIP3, BATF, USP18, IL6, RIGI, OAS2, TRIM34, IRF7, DAXX, IFIT2, TRANK1, OAS1, MAPK8, KEAP1, IFIT5, MX2, PSMB9, FOS, TLR7, CMPK2, TRIM14, TRIM25, JUN, IFIH1, HERC5, CXCL10, TNFRSF17, ADAR, ATF2, NFKBIA, IFI6, CXCR6, MYC

Column: DataSheet_1.xlsx-Conner_2015_MARV-Ang-GENE_SYMBOL_2
Genes (119): ISG15, DHX58, OAS3, PARP12, G6PD, XBP1, RNASEL, IL23A, RPS6KA5, HERC5, TNFSF10, TNFSF13B, KEAP1, EIF2AK2, SOCS3, CD28, TAP1, SAMD9L, CASP1, LGALS9, CD274, JUN, XAF1, IFITM3, IKBKG, STAT1, NOTCH1, ISG20, PSMB9, TLR3, COMP, CEBPB, ICAM1, STAT4, SUMO1, C2, CCR5, RIGI, IFI35, DTX3L, IFIT3, IL6, TRANK1, IL4, UBB, TRAF5, CCR6, NCAM1, IFI6, BST2, OAS1, NFKB2, HDAC3, STAT2, IFIH1, RIPK2, OAZ1, IRAK1, TRIM34, IRF7, PRKCD, ATM, CCL2, IL18RAP, IL15, IL1B, TNFRSF17, ALOX15, RTP4, IFITM1, ADAR, CXCR2, TNFAIP3, PML, NOTCH2, RSAD2, IKBKB, IRF9, PYCARD, CXCR6, B2M, STAT3, MAVS, HSH2D, TRIM14, OAS2, IFNAR2, IL2RA, CMPK2, BATF, IFNGR2, JAK2, MYC, MKNK1, OASL, TLR4, PARP9, MYD88, CSF1, IFIT2, USP18, TLR7, ATF2, MAPK8, HERC6, CXCL10, MX1, DAXX, IFI44, CSF2RB, MAP2K4, IFIT1, IFIT5, MX2, IL5, STING1, UBE2L6, SAMD9, TRIM25

Column: DataSheet_1.xlsx-Conner_2015_MARV-Ang-GENE_SYMBOL_3
Genes (151): CCR5, CEACAM1, IFITM1, ADAR, KEAP1, CD1A, CMPK2, CCL2, MAP2K4, IKBKB, CXCL10, IFIH1, PRKCA, TLR4, IFIT2, OAS2, PYCARD, MAP4K1, CD8B, OAS1, CD274, ICAM1, LGALS9, NCAM1, RPS6KA5, CHUK, IL4, UBE2L6, TRIM34, IFIT5, STING1, MKNK1, ATM, PTEN, MYC, STAT4, SRC, IFIT1, IFI44, FCGR2A, CXCL2, IL2RA, IFIT3, PSMB9, IL18, SAMD9L, HERC6, CCR6, MX2, DHX58, ATF2, ROCK2, B2M, TGFB1, SOCS3, OAZ1, SUMO1, BATF, LCK, EIF2AK2, COMP, ABL1, IL18RAP, SAMD9, DAXX, JUN, TRANK1, RSAD2, PTPN2, RNASEL, CD4, STAT3, ITGAX, TNFRSF17, USP18, CD209, IFNA4, ISG20, MAP4K4, IFNGR1, STAT2, C2, PLAU, OASL, ZAP70, PML, PARP9, IL15, IFNGR2, TNFRSF11A, IL23A, NEURL3, TNFSF10, TRIM25, AGER, TAP1, TLR3, KLRB1, AKT3, PARP12, ISG15, RIGI, XAF1, HERC5, MX1, IRAK1, XBP1, C1QBP, TLR7, BST2, RTP4, RIPK2, IFI35, OAS3, TRAF2, IKBKG, CD28, HSH2D, IL6, MAPK8, ZC3HAV1, HDAC3, FYN, TRIM8, IRF7, IL5, CDA, IFI6, CEBPB, NRG2, IFITM3, CASP8, CCL3, IL10RA, IFNAR2, PARP10, TNFSF4, HLA-DMA, MAVS, JAK2, CASP1, CXCR2, IRF9, IL1B, DTX3L, IL18R1, MYD88, MAP4K2, CSF2RB, TRIM14, STAT1

Column: DataSheet_1.xlsx-Conner_2015_MARV-Ang-GENE_SYMBOL_4
Genes (140): TLR4, TNFRSF17, CEBPB, IRAK3, B2M, NRG2, TAP1, IL2RA, PYCARD, STAT1, CXCL10, CD209, IFNG, IFI35, MAP4K1, PLAUR, STING1, CASP1, TRIM25, TRIM8, JAK2, MX1, IL18R1, CCL2, DTX3L, MAP3K1, NFKB2, IFNAR2, IFIT2, PML, PARP10, TNFSF4, ABL1, HIF1A, CSF1R, DHX58, CEACAM1, RPS6KA5, RSAD2, USP18, NCAM1, PLAU, MAP3K14, IL18, IL6, PARP9, BATF, IFNGR2, SOCS3, ZBP1, IRF7, IL10RA, HLA-DMA, ATM, OAZ1, TBK1, TRIM14, STAT4, CCR6, PRDM1, IFNL1, IL21, CDA, EIF2AK2, ADAR, ZAP70, ITGAX, IRAK1, CMPK2, MAP2K4, STAT2, CSF1, CD99, C2, CCL3, UBE2L6, TRAF2, IFIT3, AKT3, PRKCA, IFIT5, BCL2, ITGAM, IFITM3, ZC3HAV1, OAS2, RELB, CD1A, IKBKB, NOTCH1, MAPK8, ELP1, OAS3, OAS1, IFI6, IFIH1, CD274, FAS, PSMB9, PARP12, PTK2, FOS, RTP4, CXCR2, HERC5, BST2, LGALS9, ICAM1, XBP1, CSF2RB, HSH2D, FCGR2A, MAP4K4, STAT3, HAVCR1, FYN, IKBKG, IFIT1, IFNGR1, MAVS, RIPK2, SAMD9L, NEURL3, IFITM1, RIGI, TNFSF13B, ISG15, XAF1, TRADD, OASL, MAPK14, HERC6, STAT6, SAMD9, SUMO1, MX2, ALOX15, PTEN, TOMM70, IFI44

Column: DataSheet_1.xlsx-Woolsey_2022_Cyno_SUDV-Gulu-Unnamed_0
Genes (159): STAT2, RIGI, PLAUR, CASP10, CD3E, TRAF1, IRF4, RNASEL, TNFAIP3, IRF5, IL9, IFIT1, MKNK1, TAP1, TIGIT, HSH2D, PTPN2, IFNA2, CD163, IRAK2, CD8B, NCAM1, TRADD, TLR8, KLRD1, CD14, CSF1R, IL18RAP, IFI44, CIITA, XBP1, CEBPB, VCAM1, KLRG1, TNFRSF1B, ITGAM, SELE, MYD88, HLA-DOB, KLRF1, CD28, IL18, TLR4, IL6, KLRB1, CD40LG, IL33, FOS, TRAF5, ALOX15, TNFSF10, IFIH1, IFNAR2, ROCK2, STING1, TNFSF13B, CD247, CCL3, FCGR2A, CD244, GZMA, IRAK3, C3, CD8A, MAFF, STAT1, OAS3, TNF, AKT3, OAS2, IFNGR2, IL18R1, IFNGR1, TNFSF4, IRF1, BID, TBK1, ATM, KLRK1, IL1B, CASP1, ZAP70, IL2, RELA, ICAM1, IRF8, SOCS3, HIF1A, UBB, ISG20, NFKBIA, HAVCR2, RIPK1, IL15, CASP2, BCL2, TNFRSF17, RIPK2, CXCL11, OASL, IFIT3, CXCL10, OAZ1, EIF2AK2, OAS1, MX1, IFIT2, MAPK14, CCL20, CSF2RB, IFI35, IL21, IL10RB, FYN, PSMB9, GUSB, BST2, IFITM1, CD7, TRAF3, CCL5, CCR3, CCL2, PLAU, PML, BATF, SOCS1, CD274, FCGR1A, CD209, IFNB1, LCK, NFKB1, CD3D, IRF7, JAK3, NFKB2, HLA-DMA, RPS6KA5, IL4R, RELB, CCL8, MAP4K1, TUBB, TLR3, MX2, PRKCB, IL21R, CD19, IL2RA, PYCARD, CSF1, ENTPD1, JAK2, IRAK4, FAS, SRC, TAP2, C2

Column: DataSheet_1.xlsx-Woolsey_2022_Rhesus_SUDV-Gulu-Unnamed_0
Genes (175): UBB, IL1B, MAP2K4, CCL3, CSF2RB, FCGR1A, BCL2, TUBB, IFNAR2, IFI44, IL4, CCL2, PLAUR, HLA-A, CCL5, HIF1A, ICOS, ENTPD1, IRF5, IFIT1, EIF2AK2, IL6R, CASP10, IFIH1, IRF4, IFIT3, IFIT2, MKNK1, IFITM1, RELA, TLR4, MX2, CD274, MAPK3, B2M, IRF1, TNFSF4, BATF, RIGI, STAT1, CEBPB, OAZ1, IL15, IL18RAP, BTK, TRAF5, ZAP70, JAK3, CD3E, C1QBP, CSF1, NOTCH1, PSMB9, KLRG1, CEACAM1, DPP4, STING1, TNFAIP3, PRKCB, IFNGR1, G6PD, ITGAM, STAT2, TNFRSF17, STAT5B, VCAM1, C3, CXCL11, NFKB2, IL9, CASP2, IFI35, TIGIT, XBP1, KLRB1, TNF, TNFSF13, KLRK1, ICAM1, NFKBIA, FYN, PYCARD, IL2, CD40LG, SYK, MAFF, OAS2, JAK2, NCAM1, CD8A, AKT3, PRKCD, IL18R1, KLRF1, HLA-DMA, BST2, FAS, MAPK14, MAP4K1, IFNB1, CXCL10, CIITA, TNFSF13B, CD28, IRF7, MYC, OAS1, CD99, IFNGR2, TRAF4, CD3D, CD247, TNFRSF1B, OAS3, CCL8, IL21, HSH2D, RIPK1, ADA, ATM, IRAK3, MYD88, CSF1R, MAP2K1, CD40, CFL1, SOCS3, PML, CD8B, TRAF3, TLR3, RPS6KA5, PLAU, TRADD, HLA-DOB, CCR3, CASP1, RIPK2, OASL, STAT3, PTK2, CD14, BID, HAVCR2, RNASEL, CD7, IL10RB, CCL20, LCK, TAP2, CD163, RELB, SRC, TLR8, IL18, CD19, KLRD1, SOCS1, IL33, IL2RA, CCR5, STAT4, FOS, C2, ISG20, TGFBR2, MX1, IL6, IRF8, TAP1, FCGR2A, TNFSF10, PTPN2, IL4R, NFKB1

Column: DataSheet_1.xlsx-Rubins_2007-Gene_symbol_1
Genes (41): STAT1, FCGR1A, JUN, TNFSF10, ENTPD1, MKNK1, OAS1, UBA7, STAT2, MYD88, ISG20, STAT3, BATF, IFI35, TRANK1, MX1, IFIT2, TLR4, ANXA1, PTPN2, SAMD9, USP18, APOBEC3G, IFI6, LGALS9, CXCL10, ITGAM, DHX58, UBE2L6, XBP1, STING1, IRF7, BST2, HERC6, IFIT1, PARP10, XAF1, OAS2, DTX3L, EIF2AK2, MX2

Column: DataSheet_1.xlsx-Rubins_2007-Gene_symbol_2
Genes (175): S100A12, CXCL8, KIT, STAT3, IL6R, BCL10, ANXA1, DTX3L, IRF5, BTK, RPS6KA5, ADAR, GZMA, TRIM25, JAK1, NFKB2, RELA, CASP1, FCGR1A, FN1, HDAC3, CD83, IFIT2, HIF1A, RIPK2, PRKCD, RNF213, MAPKAPK2, ICAM1, CCL3, IL10RB, LGALS9, B2M, MIF, MAP3K14, PRKCA, CSF1R, DAXX, IRF4, IFNG, OAS3, BIRC2, RTP4, FAS, RAB5A, CD8B, NFKBIA, NOTCH1, KLRB1, RELB, DPP4, MAPK1, IL1A, TBP, CXCL10, C1QBP, TAP1, PDGFRB, RIGI, MX1, IFNAR1, TNF, CD86, MYD88, STAT2, PLAUR, ELP1, TNFSF10, MAPK11, PML, MAP4K1, STAT1, TNFRSF1B, SOCS1, CASP2, SELE, CXCR2, CCL4, TGFB1, CCL20, MAP2K1, ITGAM, SMAD2, CD99, JUN, CCR5, ADA, BST2, IFNGR2, TLR4, IRF9, KLRG1, TRIM14, CXCL2, BCL2, IFIT1, IL18RAP, USP18, CEACAM1, BATF, IRF3, CCL5, HRAS, TGFBR2, UBA7, PTEN, NFATC1, CD3D, IFIT5, CD8A, PARP10, PTPN2, CD14, VEGFA, IL13, FCGR2A, SUMO1, ERCC3, SAMD9L, LIMK1, OAS1, MAPK14, ZAP70, DHX58, IL4R, MKNK1, CD247, IFI35, PTK2, STAT6, FYN, IL18R1, TNFAIP3, IFI6, JAK2, PTPRC, CSF2RB, APOBEC3G, UBE2L6, SP100, KLRC1, SOCS3, SYK, NFKB1, MX2, IRF7, HERC6, ITGAX, EIF2AK2, TRANK1, HSH2D, STING1, GRB2, SAMD9, AKT3, IL2RA, HLA-DMA, IL6, ISG15, IRF8, BLK, PLAU, CD19, XAF1, IFNGR1, TAP2, LCK, CD28, NCAM1, BID, OAS2, TBK1, CDA, HMGB1, ISG20

Column: DataSheet_1.xlsx-Rubins_2007-Gene_symbol_3
Genes (121): CD4, CD247, OAS3, STING1, CXCR2, FN1, CD40, IRF9, PDGFRB, MAPK11, CD19, IL1A, CD28, HDAC3, SMAD2, STAT3, CSF1R, RELB, PTK2, TRAF5, UBE2L6, ZAP70, CD99, MX1, PTEN, IFNGR1, DTX3L, FAS, IL18RAP, TRIM14, CSF2RB, LCK, IFNGR2, MAP4K1, IFI35, TGFB1, STAT4, XBP1, HERC6, GZMA, SUMO1, HLA-DMA, BST2, S100A12, BATF, ISG15, OAS2, AKT3, LGALS9, IRF7, STAT1, RNF213, ANXA1, APOBEC3G, DHX58, CD14, ITGAX, CDA, KLRG1, PLAUR, TRIM25, IL13, MKNK1, RTP4, MX2, DPP4, HMGB1, CXCL10, CXCL2, RIPK2, C1QBP, IL2RA, TLR4, CCL22, ADA, IFI6, EIF2AK2, IFIT2, CD8A, IRF8, MAPK1, MIF, ADAR, PRKCA, XAF1, IRF3, ISG20, KLRB1, TUBB, IFIT1, CD3D, MAPKAPK2, IRF4, TRAF4, SOCS1, MAP3K14, USP18, BCL2, PTPN2, CCL5, KLRC1, NCAM1, BTK, SAMD9, IL10RB, FCGR1A, TNFSF10, CEACAM1, ICAM1, CD86, ERCC3, UBA7, CD8B, IL6R, OAS1, CASP2, ITGAM, ELP1, JAK1, MYD88, CD83

Column: DataSheet_1.xlsx-Speranza_2017-Unnamed_0
Genes (159): PTPRC, BST2, BATF, ANXA1, ICAM5, FAS, HERC6, CCR6, ICAM1, HPRT1, IL2, TLR4, CD40, MAP3K9, CD19, PRKCB, STAT2, NFKB2, TAP2, OAS1, IRF4, TGFB1, FCGR2A, AKT3, CD247, CD83, ERCC3, PRKCD, SAMD9, SRC, IRF7, IFI44, ISG20, AGER, JAK2, CEACAM1, C2, ROCK2, NFATC1, ZBP1, LIF, IFIT2, ISG15, SYK, STAT5B, IFIT5, STAT3, UBE2L6, TRAF4, IL18, STAT5A, RIPK2, TAP1, C3, ABL1, PIN1, BCL2, HSH2D, PARP12, IL23A, CD274, MX1, IRF9, XAF1, NEURL3, CCR5, IL6R, IRAK3, CD3E, RSAD2, TRAF5, IL10RB, TNF, DHX58, TBK1, CEBPB, NOTCH1, NCAM1, CD3D, TNFSF13B, TLR7, IRF5, TNFSF13, IL15, USP18, PSMB9, ATM, F3, CD163, RAF1, IFIT3, CASP1, FYN, ICOS, WNT2, CCL22, IL18R1, EIF2AK2, LTA, ZAP70, IL6, TYK2, RTP4, CXCR2, MX2, CXCR5, TLR8, CD86, KLRF1, CSF2RB, CCL8, FCGR1A, IFNAR2, IRF3, CASP10, RNASEL, STING1, RIGI, CCL4, POLR1G, IL18RAP, TNFSF4, IFI35, NCR1, BCL10, IKBKG, TRIM14, CSF1, NOS2, NRG2, GRB2, DDX50, NR4A1, TRANK1, HAVCR1, SAMD9L, TRIM25, PML, NFKBIZ, IFIH1, LCP2, MKNK1, SOCS3, CD8B, LGALS9, IL1B, IFNGR2, TBP, DTX3L, SP100, TLR3, RNF213, BTK, CD7, OAS2, OAS3, BLK, PRDM1, OASL

Column: DataSheet_1.xlsx-Speranza_2018-Unnamed_0
Genes (175): TLR8, C2, IFIH1, FCGR1A, CASP1, CCL20, CXCR6, SOCS3, ISG15, FCGR2A, KEAP1, IL18R1, RIPK2, LCK, NCR1, IL1A, RELA, IL21R, IFNA2, IFI35, TRAF1, PML, CD247, CIITA, CXCR2, NOS2, STAT1, PRKCA, TNFSF13B, TAP2, PSMB9, CD70, IL10, CXCL8, CD163, CCL4, TLR4, MAFF, IFNL2, NCAM1, XAF1, CXCL10, CXCL2, PYCARD, JAK2, IFIT2, IL23A, IFNG, TGFBR1, OAS1, CASP10, MYD88, ICAM1, KIT, CXCL11, IL9, RIGI, OASL, IL4, MIF, CD209, HERC5, TLR7, TP53, TRAF4, STING1, STAT2, MAP3K1, CD28, PLAUR, C3, STAT5A, MX2, BCL2, BST2, FASLG, LTA, FOXP3, KLRD1, DHX58, MX1, KLRK1, SELE, TNFSF10, IL6, AGER, BATF, RTP4, IRF7, JAK3, ITGAM, CEBPB, CCL5, PTPN2, CCR6, AKT3, IL1B, TRAF5, MAPK11, IFI6, IFNL1, IRAK2, TAP1, MAPK1, RSAD2, CD8B, PTK2, TNFRSF11A, FOXJ1, SMAD2, CD40, CEACAM1, IL13, HSH2D, OAS2, FADD, IFNL3, TLR3, FYN, IKBKE, JAK1, ATM, IRF5, TLR9, IFIT5, CCL3, IL18, CD3E, TGFB1, CSF2, NFATC1, CCL22, SOCS1, IL12B, CCL2, IL3, STAT3, CD14, TNFSF4, VCAM1, NFKBIA, CX3CL1, IRAK3, IFNB1, IFITM1, CASP8, IFIT3, IL4R, AICDA, ICAM5, CD274, DPP4, IL17A, TNFAIP3, IRF1, MAPK14, IFI44, CSF2RB, ELP1, MAP2K4, TRAF2, IL10RB, IL2RA, OAS3, MKNK1, RELB, CASP2, FAS, IFIT1, CCL8, CD40LG, TRAF3, ROCK2, TNFRSF17, IL18RAP

Column: DataSheet_1.xlsx-Liu_2017-Unnamed_0; DataSheet_1.xlsx-Liu_2017-Unnamed_1
Genes (104): IFIT1, JUN, IFI44, VCAM1, IFI35, CD244, SELE, CXCL2, OSBP2, USP18, MAFF, IFITM3, TUBB, IFNG, TNFSF10, CD19, NFKBIA, IRF7, LIF, IL10, OAS3, IL18RAP, CCL2, TNFAIP3, CCL3, RSAD2, CSF1R, MAPK11, S100A12, IRAK2, CSF1, CEBPB, HERC6, CD274, DHX58, BLK, ISG20, RIGI, CD80, IRAK3, IFIT2, SAMD9L, BATF, CD4, C3, MAPK14, ALOX15, NEURL3, RPS6KA5, PARP9, IFIT3, HERC5, MKNK1, PARP12, HRAS, PML, OAS2, KLRB1, IFIT5, RTP4, LTK, TNFRSF17, CD40LG, UBB, CCR3, PLAU, CMPK2, UBE2L6, CXCL11, IFIH1, FOS, LTA, NFKB2, CX3CL1, IL18R1, OASL, IL6, SOCS3, ZBP1, PDGFRB, TRIB3, HAVCR2, CD28, CCL8, CEACAM1, IFI6, KIT, PECAM1, ISG15, IL4, ICAM1, XAF1, CD163, CXCL10, SOCS1, LGALS9, BST2, MX1, OAS1, IL33, EIF2AK2, CCL20, NOS3, PARP10

Column: DataSheet_2.xlsx-result_reactome_pathway_analysi-Submitted_entities_found
Genes (12): TRAF2, STAT1, OAS1, UBB, RIGI, IFIH1, HERC5, RNF213, CD274, IFITM3, PARP10, ZBP1

Column: DataSheet_2.xlsx-result_reactome_pathway_analysi-Unnamed_30
Genes (18): CD274, STAT1, BIRC2, IFITM3, STAT2, RIGI, TNFSF10, IFIH1, TRIM25, IL15, FOS, IFI6, MYC, TRAF2, RNF213, UBB, RSAD2, IRF7

Column: DataSheet_2.xlsx-result_reactome_pathway_analysi-Unnamed_31
Genes (21): MX1, TRIM25, GRB2, TNFSF13B, UBE2L6, IFI6, BIRC2, USP18, UBB, IRF7, IFIT5, MYC, C3, PARP9, STAT1, IL15, OAS3, TRAF2, FOS, BID, RIGI

Column: DataSheet_2.xlsx-result_reactome_pathway_analysi-Unnamed_32
Genes (21): MYC, IRF7, TRAF2, EIF2AK2, PML, GRB2, USP18, STAT2, TNFSF13B, CD274, BIRC2, LGALS9, FOS, DTX3L, ISG15, OASL, IFIT5, RIGI, BID, UBE2L6, TRIM25

Column: DataSheet_2.xlsx-result_reactome_pathway_analysi-Unnamed_33
Genes (14): MX1, BIRC2, UBE2L6, USP18, GRB2, EIF2AK2, KLRK1, ISG15, TRAF2, TAP1, CCL5, IRF7, IFIT1, TRIM25

Column: DataSheet_2.xlsx-result_reactome_pathway_analysi-Unnamed_34
Genes (13): ISG15, STAT2, IFI6, USP18, TRAF2, RNF213, HERC6, UBE2L6, IRF9, TRIM25, BIRC2, FOS, IFIT1

Column: DataSheet_2.xlsx-result_reactome_pathway_analysi-Unnamed_35
Genes (13): BIRC2, HERC6, PARP9, EIF2AK2, IFIT3, IFIT1, USP18, PML, TRAF2, UBB, GRB2, ISG15, IFIT5

Column: DataSheet_2.xlsx-result_reactome_pathway_analysi-Unnamed_36
Genes (12): UBE2L6, IFIT3, BIRC2, TRAF2, TRIM34, USP18, ISG15, OASL, HERC5, PML, DTX3L, PARP9

Column: DataSheet_2.xlsx-result_reactome_pathway_analysi-Unnamed_37
Genes (8): TAP1, IFIT2, PML, ISG15, LGALS9, OASL, IFIH1, IFIT1

Column: DataSheet_2.xlsx-result_reactome_pathway_analysi-Unnamed_38
Genes (10): GRB2, HERC5, IFIT1, TNFSF13B, PARP10, IFIT2, IFIH1, FOS, USP18, C3

Column: DataSheet_2.xlsx-result_reactome_pathway_analysi-Unnamed_39
Genes (10): UBE2L6, IFIT3, CCR5, USP18, UBB, KLRK1, PARP10, HERC5, C3, TNFSF13B

Column: DataSheet_2.xlsx-result_reactome_pathway_analysi-Unnamed_40
Genes (9): TRIM25, RNF213, USP18, OAS1, OASL, HERC6, IFIH1, UBB, C3

Column: DataSheet_2.xlsx-result_reactome_pathway_analysi-Unnamed_41
Genes (8): MYC, IFIT2, IRF7, OAS3, RNF213, RSAD2, UBB, HERC5

Column: DataSheet_2.xlsx-result_reactome_pathway_analysi-Unnamed_42
Genes (7): TRIM25, IRF7, C3, CCL5, UBB, RIGI, ISG20

Column: DataSheet_2.xlsx-result_reactome_pathway_analysi-Unnamed_43
Genes (6): OAS1, STAT1, KLRK1, TRIM25, GRB2, MYC

Column: DataSheet_2.xlsx-result_reactome_pathway_analysi-Unnamed_44
Genes (7): IRF7, OAS3, STAT2, GRB2, BIRC2, LGALS9, RNF213

Column: DataSheet_2.xlsx-result_reactome_pathway_analysi-Unnamed_45
Genes (5): TRIM25, UBB, IRF7, MX1, CCR5

Column: DataSheet_2.xlsx-result_reactome_pathway_analysi-Unnamed_46
Genes (5): RSAD2, XAF1, GRB2, EIF2AK2, MYC

Column: DataSheet_2.xlsx-result_reactome_pathway_analysi-Unnamed_47
Genes (5): ISG15, RIGI, CCR5, CCL5, IRF9
